Paper: PMC13724222 (part 1 of 3)
Source: Rummagene, which extracts columns of genes from supplementary tables. Genes are given as human symbols even where the study used another organism, and not in the table's order.

Column: ACEL-25-e70796-s002.csv--InVivo_down
Genes (243): AARS1 ABCB8 ABCC10 ACTC1 ACTN1 ACTN4 ADAM19 ADGRE5 ADGRG6 ADM2 AGRN AJM1 AMZ1 ARHGAP23 ARHGEF1 ARHGEF17 ARHGEF2 ASNS ASPHD1 ATP13A1 BACE2 BCAR1 BCL11A BCL9L C17orf107 C2CD2L C6orf136 CAND2 CARS1 CBX2 CCDC9 CDH15 CDH24 CELSR2 CEP41 CEP72 CFI CH25H CHAC1 CIRBP CLEC14A CLPB CLTCL1 CNNM3 COL12A1 COL1A1 COL1A2 COL4A1 COL4A2 COL5A1 COL6A1 COL6A3 CORO7 COX15 COX19 CPSF1 CPXM2 CRABP2 CREB3L1 CRIP1 CRIP2 CSPG4 CSRP1 CTF1 CUL7 DDIT4 DLX1 DMWD DRP2 DTX2 E2F1 EHBP1L1 ELL EPHA3 ETV5 EZR F2R FANCE FBXL6 FLNA FN1 FNDC1 FOXC2 FRAS1 GGN GPT2 GRIN3B GTPBP2 HELZ2 HRCT1 HSPA2 HSPG2 ICAM5 IFI44L IQSEC2 IRF6 ISL2 ITGA3 ITPRIPL1 JPH2 KALRN KAT7 KCNS3 KDM4A KIF26B KIFC1 KIRREL3 KNDC1 KRT18 KRT19 KRT8 LAMA5 LHX9 LIG1 LIG3 LIME1 LIN37 LOX LOXL2 LRCH4 LRRC15 LTBP3 LZTS1 MAGED1 MAP3K14 MAP3K5 MAPK12 MARS1 MEX3A MOGS MRM1 MRTFA MSN MT2A MTG1 MTUS2 MYBL2 MYH9 NCKAP5L NES NETO2 NOMO3 NRP1 NUP93 NXPH4 OBSCN OCIAD2 OSBPL5 OSBPL7 P4HA2 PAX3 PCDHGA2 PCDHGA5 PCDHGA7 PCDHGB4 PCK2 PDE11A PDLIM7 PEAR1 PFKFB4 PICK1 PIEZO1 PKD1 PLAT PLEC PLEKHG3 PLEKHH3 PLEKHN1 PLPP7 PLXNA1 PLXNA2 PPP1R13L PRAG1 PSRC1 PTGER3 PTPN23 PTPRF RADIL RASSF1 RECQL5 REEP6 RGL3 RGS12 RHCE RIN1 S1PR1 SACK1H SCARF2 SCUBE2 SCUBE3 SEL1L3 SEMA6C SFXN2 SH3RF2 SHROOM1 SHROOM4 SLC12A9 SLC16A5 SLC17A9 SLC6A9 SLC7A1 SLC7A5 SLC8A1 SOX12 SPRED3 SSC5D STARD8 SYNPO SYVN1 TEAD3 TENM2 TENT5B TGFB1I1 TGFBR3L TGOLN2 THBS1 TIMELESS TK1 TLN1 TLN2 TMEM120B TNRC18 TNS3 TOM1L2 TONSL TOR4A TOX2 TRHDE TRIM14 TRIM46 TRPM4 TSPAN13 TSPAN18 TUT1 ULBP1 ULBP2 VARS1 VAT1L VCL WARS1 WDR6 WNK4 ZSWIM4

Column: ACEL-25-e70796-s002.csv--InVivo_up
Genes (218): AAGAB AASDH ABCA6 ABCA9 ABHD5 ACAT2 ADAMTS3 ADD3 AGFG1 AKAP19 ALDH3A2 ANGPTL1 ANTXR2 AOX1 APCDD1 APOL3 ARHGEF3 ARL14EP ASNSD1 ASPA ATL2 ATP23 ATP8B4 AUH BCAS1 BDH2 BMP4 C1orf21 C6orf120 C8orf34 C9orf72 CACNB4 CAMK2N1 CARD6 CATSPERT CCDC149 CCDC170 CCN5 CD47 CD72 CDC50B CELF2 CEP19 CFAP57 CFAP69 CIMAP3 CLEC2B CLIC2 CNTN3 CREBL2 CRYZ CYP2U1 CYP39A1 CYP51A1 DCN DENND10 DNAH7 DNAJA1 DNAJC25 DOK5 DSEL EFCAB7 EGFL6 EGR1 EIF4E3 ENOX1 ENPP4 ERICH5 EVI2B F8 FABP3 FADS1 FAM120AOS FAM216A FBXW7 FGF7 FHL1 FIG4 FMO4 FOS FST FUT8 GAB3 GALNT1 GSKIP GXYLT2 GYPE H2BC21 HACD4 HERC6 HMGCR HMGCS1 HOXD11 HOXD13 HSD17B7 IDH1 IDI1 IFI16 IFT25 IFT52 IFT57 IL1R1 IL20RA IL6ST INSIG1 INTS12 KCNB1 KCND3 KCNJ15 KYAT3 LACC1 LIPC LITAF LNP1 LRMDA LRRC58 LXN MANSC1 MAP3K8 MBP MCC MED21 METTL24 MFF MGST1 MILR1 MIS12 MOCS2 MSMO1 MXI1 MYOZ2 N4BP2L1 NFKBIZ NIPAL2 NIPSNAP3B NIT2 NME7 NOL11 NRCAM NUDT16 OBI1 OLFML1 OSBPL1A PARD3B PCSK9 PDE1A PFKFB2 PGRMC1 PIGX PLCL2 PLD1 PROS1 PRTFDC1 PSG1 PTPRN2 QTMAN RAB6B RAD23B RBMXL1 RBPJ RETREG1 RHOQ RIDA RMDN2 RNF152 RRAGD RUBCNL RYR3 SAP30L SC5D SCARF1 SCML1 SDCBP SELENOP SESTD1 SHLD2 SLC39A10 SLC39A8 SLC41A2 SLC66A3 SLC9A9 SNX2 SNX9 SOCS3 SPATA18 SPATA6 SQLE SRGAP3 ST3GAL5 STARD4 STAT1 STAT4 STEAP1 TAF4B TAFA2 TGFBR1 TGFBR3 TLR4 TMEM144 TMEM97 TPK1 TRIM69 TTC9 TXNDC16 UBA3 UBXN2A UGCG USP51 UTS2B VAMP4 WDR89 ZFP91 ZIC4 ZNF256 ZNF415 ZNF521 ZNF620 ZNF670

Column: ACEL-25-e70796-s002.csv--LTA_down
Genes (703): ABCC4 ABI1 ACACA ACBD3 ACOX3 ACTB ACTG1 ACTN1 ACTN4 ACTR1A ACTR1B ACTR3 ADCY3 ADCY7 ADIPOR2 ADORA2B ADRA1D AFDN AHNAK AKT1 AKT1S1 AKT2 AKT3 ANAPC1 ANAPC10 ANAPC11 ANAPC2 ANAPC5 ANAPC7 ANGPT1 ANK3 ANXA2 APAF1 APC ARAF ARAP3 ARF1 ARHGAP35 ARHGAP5 ARHGEF1 ARHGEF12 ARL8A ARL8B ARPC1A ARPC1B ARPC2 ARPC3 ARPC4 ARPC5 ARPC5L ARRB2 ASPH ATF6B ATP2A2 ATP2B1 ATP2B4 ATP6AP1 ATP6V0A2 ATP6V0B ATP6V0C ATP6V0D1 ATP6V0E2 ATP6V1B2 ATP6V1F ATR AXIN1 BAD BAG2 BAIAP2 BAK1 BCAR1 BDKRB1 BDKRB2 BDNF BIRC2 BIRC5 BRAF BUB1B BUB3 C5 CAB39 CACNA1C CACNA2D1 CACNA2D3 CACNB3 CACNG7 CALM3 CALR CAMK2D CAMK4 CANX CAPN1 CAPN2 CASP3 CAV1 CBL CCNA2 CCNB2 CCND3 CCNE1 CCNE2 CD2AP CD44 CDC20 CDC23 CDC25B CDC27 CDK2 CDK4 CDKN2C CFI CFL1 CFL2 CHD4 CHEK1 CHEK2 CHRNA5 CHRNB1 CKAP4 CLTB CLTC CLTCL1 COL1A1 COL1A2 COL4A1 COL4A2 COL4A5 COL6A1 COL6A2 COL6A3 CPT1A CREB1 CREB3 CREB3L1 CREB3L2 CREB3L4 CRTC3 CSE1L CSNK1A1 CTTN CUL1 CXCL8 CYFIP1 CYTH1 CYTH2 DAXX DCTN2 DCTN3 DCTN4 DDB1 DDOST DDX3X DERL1 DIAPH1 DIAPH2 DIAPH3 DLG1 DLG3 DNAJA1 DNAJB1 DNAJB11 DNAJB12 DNAJC10 DNAJC5 DNM2 DOCK1 DROSHA DUSP1 DUSP16 DUSP2 DUSP5 DUSP8 DVL1 DVL2 DYNC1I2 DYNC2H1 DYNLL1 DYNLRB1 DYNLT1 E2F1 E2F2 ECSIT EDEM1 EDEM2 EDEM3 EDNRA EEF2 EEF2K EFNA4 EGFR EGR3 EIF2AK3 EIF2AK4 EIF2S1 EIF4B EIF4EBP1 ELAVL1 ELK4 ELMO3 ENAH EP300 EPHA2 ERBB2 ERLEC1 ERN1 ERO1A ERO1B ERP29 ESPL1 ETS1 EXOC4 EXOC5 EZR F2R F2RL1 F2RL2 FADD FASN FBXO2 FDPS FGD1 FGF2 FGF5 FGF7 FGFR2 FGFR3 FHOD1 FLNA FLNB FLNC FLT1 FN1 FOSL1 FZD1 FZD2 FZD4 FZD6 FZD7 FZD8 G6PC3 GABRA5 GADD45A GADD45B GANAB GAPDH GCC2 GDNF GIT1 GIT2 GLI1 GNA11 GNA12 GNAI1 GNAI2 GNAI3 GNG12 GPC1 GPR156 GPS2 GRB2 GRIA3 GRIN3B GSDMD GYS1 HBEGF HDAC1 HDAC2 HES1 HES4 HES6 HIF1A HMGCR HRAS HRH1 HSP90AA1 HSP90AB1 HSP90B1 HSPA1A HSPA1B HSPA2 HSPA5 HSPA8 HSPB1 HSPBP1 HSPG2 HYOU1 IFNAR1 IKBKG ILK IQGAP1 IQGAP3 IRAK1 IRAK4 IRF3 IRF7 ISG15 ITGA10 ITGA3 ITGA4 ITGA5 ITGA6 ITGA7 ITGAE ITGAV ITGB1 ITGB3 ITGB4 ITGB8 ITPKA JAK1 JAK2 JMJD7-PLA2G4B KAT2A KAT5 KIF5A KIF5B KITLG KLC2 KLC3 KLC4 KPNA1 KPNA3 KPNA4 KRAS KRT18 KRT19 KRT34 LAMA4 LAMA5 LAMB3 LAMC1 LAMC2 LAT LDLR LFNG LIMK1 LIMK2 LIPE LLGL1 LMAN1 LMAN2 M6PR MAD1L1 MAD2L1 MAD2L2 MAGI1 MAML1 MAML2 MAN1A1 MAN1A2 MAN1B1 MAP2K1 MAP2K2 MAP2K4 MAP2K5 MAP2K7 MAP3K11 MAP3K14 MAP3K2 MAP3K20 MAP3K4 MAP3K5 MAP3K6 MAP3K7 MAP3K8 MAP4K2 MAP4K3 MAPK1 MAPK12 MAPK14 MAPK7 MAPK8IP3 MAPK9 MAPKAPK2 MAPKAPK5 MARCHF6 MASP1 MBTPS1 MBTPS2 MC1R MC4R MECOM MET MOGS MSN MST1 MYC MYH9 MYL5 MYL9 MYLK MYLK4 NCEH1 NCKAP1 NF1 NFE2L2 NFKB1 NFKB2 NFX1 NGF NGLY1 NLK NMB NOD1 NOS3 NOTCH1 NOTCH2 NOTCH3 NPLOC4 NR3C1 NRAS NRP1 NSFL1C NUDT16L1 ORAI1 ORAI2 OXTR P2RY11 P2RY6 P4HB PAK1 PAK2 PAK4 PARD3 PCK2 PCNA PDCD4 PDE10A PDE3A PDE4D PDGFA PDGFRA PDIA3 PDIA4 PDIA6 PDPK1 PENK PFKFB3 PFKFB4 PFKL PFKP PFN1 PGF PHKA1 PHKA2 PHKB PHKG2 PIK3C2A PIK3C2B PIK3C3 PIK3CA PIK3CB PIK3R2 PIK3R3 PIKFYVE PIP4K2C PIP5K1A PIP5K1C PKM PKN1 PKN2 PLAUR PLCB1 PLCB3 PLCG1 PLD2 PODXL POLB PPARA PPIF PPM1A PPP1CA PPP1CB PPP1R12A PPP1R12B PPP1R12C PPP2CB PPP2R1B PPP2R2A PPP2R2D PPP2R3A PPP2R5A PPP2R5D PPP2R5E PPP3CA PPP3CB PPP3CC PPP3R1 PPP5C PREB PRKAA1 PRKAB2 PRKACA PRKAG2 PRKCA PRKCI PRKCSH PRKCZ PRSS3 PSEN1 PSMC1 PTCH1 PTGER3 PTGIR PTGS2 PTK2 PTTG1 PXN RAB10 RAB11B RAB14 RAB5C RAB8A RAC2 RAC3 RAD23A RAD23B RAF1 RAN RANBP1 RANBP3 RAP1B RAPGEF2 RAPGEF3 RASA1 RASA2 RB1 RBL1 RBL2 RBX1 RDX RELA RELN RFNG RHOA RHOG RHOJ RIPK1 RNF5 ROCK1 ROCK2 RPN1 RPN2 RPS3 RPS6KA1 RPS6KA3 RPS6KA4 RPS6KA5 RPS6KA6 RPS6KB1 RPS6KB2 RPTOR RRAS2 RRBP1 S1PR1 S1PR3 SCARB1 SCD SCD5 SCRIB SDC1 SDC4 SEC13 SEC23A SEC23B SEC24A SEC24B SEC24C SEC24D SEC61B SEC63 SEL1L SELENOS SELPLG SEPTIN11 SEPTIN2 SEPTIN6 SEPTIN9 SHC1 SHC4 SIL1 SIRT1 SKAP2 SKP1 SLC25A4 SLC25A5 SLC27A5 SLC2A1 SLC4A2 SLC4A4 SLC8A1 SLC9A3 SMAD3 SMAD4 SMO SOS1 SOS2 SPHK1 SPHK2 SREBF1 SRF SSH1 SSR2 SSR3 SSR4 SSTR1 STAT1 STK11 STK3 STMN1 STRADA STT3A STT3B STUB1 STX10 SYVN1 TAB1 TAB3 TADA3 TAOK1 TAOK2 TBC1D1 TBP TBXA2R TCF3 TCF7L1 TCIRG1 TEK TFAP4 TGFB1 TGFB2 TGFBR1 TGFBR2 THBS1 THBS2 TICAM1 TIMP3 TIRAP TLN1 TLN2 TMSB4X TNC TRAF2 TRAF3 TRAM1 TRRAP TSC2 TSPO TUBA1A TUBA1B TUBA1C TUBB TUBB2A TUBB2B TUBB3 TUBB4B TUBB6 TUBG1 TUSC3 TXN TXN2 TXNDC5 TYK2 UBE2D3 UBE2G1 UBE2J1 UBE2J2 UBE3A UBE4B UBQLN1 UBQLN4 UBR4 UBXN1 UBXN4 UBXN6 UFD1 UGGT1 UGGT2 ULK1 VAC14 VASP VAV2 VAV3 VCL VCP VDAC1 VDAC2 VDAC3 VEGFA VEGFC VPS16 VPS18 VPS41 WASF2 WASL WFS1 WNT2B WNT5A WNT9A XIAP XPO1 YWHAQ ZYX

Column: ACEL-25-e70796-s002.csv--LTA_up
Genes (563): ABI1 ACBD3 ACE ACKR3 ACKR4 ACTB ACTR10 ACTR1A ACTR1B ACVR1 ACVR1B ACVR2A ACVRL1 ADAM17 AHNAK AIFM2 AKT2 ARF6 ARL8A ARL8B ARPC3 ARPC4 ARPC5 ATM ATR B2M BAD BAX BBC3 BCL2 BCL2L1 BID BIRC2 BMP2 BMP4 BMP6 BMPR1A BMPR2 BRK1 BST2 C1R C1S C2 C3 CACNA1C CALR CASP1 CASP4 CASP8 CCL28 CCND2 CCND3 CCNG1 CCNG2 CD14 CD40 CDC42 CDKN1A CDKN2A CFB CFD COP1 CSF2RB CTNNB1 CXCL14 CXCL16 DAXX DCTN1 DCTN3 DCTN4 DCTN5 DCTN6 DDB2 DYNC2H1 DYNC2LI1 DYNLL1 DYNLL2 DYNLRB1 DYNLT3 EDA EDA2R EGFR EI24 EIF2AK1 EIF2AK2 EIF2AK3 EIF2B1 EIF2B4 ELMO2 EPOR EXOC4 EXOC5 FAS FAU FBXO22 FOS FYCO1 GADD45A GADD45B GADD45G GCC2 GDF10 GDF11 GDF15 GHR GORAB GRM4 GSDMD HCFC2 HLA-A HLA-B HLA-C HLA-DMA HLA-DPA1 HLA-DRA HLA-DRB1 HLA-E HLA-F HRAS IFIH1 IFNAR1 IFNAR2 IFNGR1 IFNGR2 IGFBP3 IL10RB IL12A IL13RA1 IL13RA2 IL15 IL15RA IL16 IL17D IL17RA IL17RB IL17RC IL17RE IL1R1 IL1RAP IL20RA IL20RB IL23A IL32 IL33R IL36R IL6 IL6R IL6ST IL7 INHBB IRAK1 IRAK4 IRF3 IRF7 IRF9 ISG15 JAK1 JAK2 JUN KLC4 KPNA1 KPNA3 KPNA4 LEP LEPR LIFR LTBR LY96 MAP2K2 MAP2K4 MAP2K6 MAP2K7 MAP3K7 MAPK1 MAPK12 MAPK13 MAPK14 MASP1 MASP2 MDM2 MDM4 MMP1 MSTN MX1 MX2 MYL9 MYO6 NCKAP1 NFKB1 NFKBIB NRP1 OAS2 OAS3 P2RY1 PDE1A PERP PIDD1 PIK3C2A PIK3C3 PIK3CA PIK3R1 PIK3R2 PKN1 PLCB3 PLCG2 PLEKHM1 PLEKHM2 PML POU2F1 POU2F2 PPM1D PPP1CB PRKACA PRKACB PRLR PTEN PTPN11 PYCARD RAB5A RAB5B RAB7A RAB9A RAB9B RAC1 RALA RBAK RCHY1 RHOG RHOJ RILP RIPK1 RIPK3 RNASEL ROCK2 RPL11 RPL12 RPL14 RPL18 RPL18A RPL19 RPL23 RPL24 RPL26 RPL26L1 RPL27 RPL27A RPL28 RPL29 RPL3 RPL31 RPL32 RPL34 RPL35 RPL36 RPL36A RPL36AL RPL37 RPL38 RPL39 RPL4 RPL5 RPL6 RPL7A RPL8 RPL9 RPLP1 RPLP2 RPS10 RPS11 RPS12 RPS14 RPS15 RPS15A RPS16 RPS18 RPS19 RPS2 RPS20 RPS21 RPS23 RPS24 RPS25 RPS26 RPS27 RPS27L RPS28 RPS29 RPS6 RPS8 RPS9 RRAS RRM2B RSL24D1 SCN2A SESN1 SESN3 SHISA5 SIAH1 SIVA1 SNX18 SNX33 SNX9 SOCS3 SP100 SRC SRSF5 SRSF6 SRSF8 STAT1 STAT2 STEAP3 STING1 STX10 TAB1 TAB2 TAB3 TAPBP TAS2R20 TBK1 TCF7L2 TGFB3 TGFBR1 TGFBR2 TLR3 TLR4 TLR5 TNFRSF10A TNFRSF10B TNFRSF10C TNFRSF11B TNFRSF14 TNFRSF1B TNFSF10 TNFSF12 TNFSF13 TNFSF13B TNFSF4 TP53I3 TRADD TRAF2 TRAF6 TSC1 TUBA4A TUBB2A TUBB2B TXN TXN2 UBA52 VPS11 VPS16 VPS18 VPS39 VPS41 WASF3 WASL ZFP14 ZFP28 ZFP30 ZFP37 ZFP82 ZFP90 ZMAT3 ZNF10 ZNF112 ZNF12 ZNF132 ZNF133 ZNF136 ZNF14 ZNF140 ZNF141 ZNF155 ZNF160 ZNF169 ZNF17 ZNF180 ZNF181 ZNF189 ZNF195 ZNF2 ZNF205 ZNF208 ZNF211 ZNF212 ZNF214 ZNF221 ZNF222 ZNF223 ZNF224 ZNF225 ZNF226 ZNF227 ZNF229 ZNF23 ZNF230 ZNF233 ZNF234 ZNF235 ZNF248 ZNF25 ZNF250 ZNF253 ZNF254 ZNF256 ZNF257 ZNF26 ZNF267 ZNF268 ZNF273 ZNF275 ZNF283 ZNF284 ZNF302 ZNF304 ZNF311 ZNF320 ZNF324B ZNF331 ZNF333 ZNF337 ZNF33A ZNF33B ZNF347 ZNF350 ZNF354A ZNF354B ZNF37A ZNF383 ZNF398 ZNF404 ZNF41 ZNF415 ZNF416 ZNF417 ZNF419 ZNF420 ZNF425 ZNF426 ZNF429 ZNF43 ZNF430 ZNF431 ZNF432 ZNF433 ZNF436 ZNF439 ZNF44 ZNF440 ZNF441 ZNF443 ZNF454 ZNF461 ZNF468 ZNF470 ZNF471 ZNF480 ZNF484 ZNF486 ZNF490 ZNF506 ZNF510 ZNF514 ZNF517 ZNF527 ZNF528 ZNF529 ZNF540 ZNF543 ZNF546 ZNF548 ZNF550 ZNF554 ZNF555 ZNF557 ZNF558 ZNF559 ZNF561 ZNF563 ZNF564 ZNF565 ZNF566 ZNF567 ZNF568 ZNF57 ZNF570 ZNF571 ZNF573 ZNF578 ZNF582 ZNF583 ZNF585A ZNF585B ZNF589 ZNF595 ZNF596 ZNF597 ZNF600 ZNF605 ZNF606 ZNF607 ZNF610 ZNF613 ZNF614 ZNF615 ZNF616 ZNF620 ZNF621 ZNF624 ZNF630 ZNF641 ZNF658 ZNF662 ZNF665 ZNF667 ZNF670 ZNF671 ZNF680 ZNF682 ZNF684 ZNF688 ZNF7 ZNF700 ZNF708 ZNF709 ZNF713 ZNF717 ZNF721 ZNF727 ZNF736 ZNF737 ZNF74 ZNF746 ZNF761 ZNF763 ZNF765 ZNF766 ZNF768 ZNF773 ZNF777 ZNF780A ZNF780B ZNF786 ZNF79 ZNF790 ZNF791 ZNF793 ZNF799 ZNF8 ZNF805 ZNF808 ZNF81 ZNF813 ZNF814 ZNF816 ZNF83 ZNF836 ZNF84 ZNF841 ZNF845 ZNF846 ZNF875 ZNF91 ZSCAN32

Column: ACEL-25-e70796-s002.csv--RNAAgeCalc_up
Genes (696): ABCA10 ABCA6 ABCA8 ABCD4 ACAD11 ACAP1 ACAP3 ACBD4 ACD ACP6 ACSS3 ADAMTS10 ADAMTSL2 ADM ADORA2A AEBP1 AFG2A AGAP3 AGAP6 AKAP17A AKAP8L ALDH1A1 AMT AMY2B ANGPTL6 ANKDD1A ANKRD13D ANKRD16 ANKRD36 ANKRD36B ANKRD37 ANKS3 ANKZF1 ANXA2R APOBEC3D APOD APOL3 ARAP2 ARAP3 ARFGAP1 ARHGAP15 ARHGAP21 ARHGAP22 ARHGAP33 ARHGEF7 ARPC4-TTLL3 ARRDC2 ASPN ATF3 ATG12 ATG16L2 ATG4B ATG7 ATM ATP10D ATXN2L ATXN3 ATXN7 AZIN2 B2M BBC3 BCO2 BEX5 BGN BHLHE22 BHLHE40 BHLHE41 BOC BST2 BTG1 BTN2A2 BTN3A1 C12orf57 C16orf89 C17orf67 C1QTNF12 C1QTNF5 C1S C1orf35 C2 C20orf203 C2CD4B C7 CACNB1 CAPN12 CAPRIN2 CARD11 CBLN3 CCDC102A CCDC146 CCDC154 CCDC30 CCL5 CCN1 CCN6 CCNL1 CCNL2 CCS CD247 CD40 CD69 CD7 CDC37 CDC42EP5 CDHR3 CDK11A CDK17 CDK5RAP3 CDK9 CDKN1B CDKN2A CELSR3 CENATAC CENPT CEP112 CEP131 CEP152 CEP290 CEP44 CEP57 CEP57L1 CEP95 CFAP44 CFAP45 CFAP70 CFAP91 CHIC1 CHORDC1 CHRD CLASRP CLDN15 CLDN5 CLEC1A CLEC2B CLEC2D CLEC4A CLIC2 CLK1 CMTM3 CNIH3 CNOT3 COA1 COL13A1 COL16A1 COL21A1 COLEC11 COLGALT2 COX20 COXFA4L2 CP CPLX1 CRABP2 CREBRF CRIP1 CRMP1 CROCC CSNK1E CTDSPL2 CXCL12 CXCL14 CXCL9 CXCR4 CYGB CYP21A2 CYS1 CYTIP D2HGDH DBP DCN DDAH2 DDB2 DDIT3 DENND4B DEPP1 DGKE DIP2A DIRAS3 DLL1 DLL4 DMTF1 DOCK6 DPH7 DPT DRD4 DSCAML1 DUSP1 DUSP2 DXO DYNLT2 DZIP1 E2F5 ECHDC2 ECM1 EDA2R EFEMP2 EFS EGFL8 ELMO1 EMP3 ENGASE ENO2 EPHA3 EPM2AIP1 EPOR ERAP2 EVC2 EXD3 EXOSC10 EYA4 EZH1 F2R FAM111A FAM193B FAM229A FAM50A FANCL FAS FBLN5 FBLN7 FBXO17 FBXO24 FBXO44 FBXW7 FCHSD1 FES FGF14 FGF17 FGFR1OP2 FKBP8 FLT3LG FLYWCH1 FMNL1 FMNL2 FMO2 FMO3 FXYD2 FYN GABBR1 GAK GAS6 GATAD1 GATAD2B GBP1 GBP4 GBP5 GDF15 GDI1 GDPD3 GEM GGT7 GIMAP5 GLT8D2 GNLY GNRH1 GOLGA8N GPSM1 GRAMD2B GRIN3B GSDMD GSTM2 GUK1 H2AC18 H2AC19 H2BC18 H2BC21 H2BC5 HACE1 HAUS7 HBA1 HBA2 HBB HDAC7 HFE HGF HLA-B HLA-C HLA-DMA HLA-DPB1 HLA-F HLX HMBOX1 HNRNPA3 HNRNPH1 HSD17B7 HSF4 HSPA6 HTRA1 HYI IDUA IER5L IFI27L2 IFI44 IFITM1 IGF2 IGIP IKBKB IL10RA IL15 IL17D INPP5D INPP5E INS-IGF2 INVS IRF2BP2 IRF3 ISG20 ISLR ITGA10 ITGBL1 ITK ITM2A JDP2 JMJD7-PLA2G4B JUN JUND KAT2A KATNBL1 KAZN KHDC4 KIAA1328 KIAA1755 KIF7 KLC1 KLF2 KLF6 KLHDC1 KLRD1 KMT5C KPNA5 KRABD5 L3MBTL4 LAG3 LCAT LEMD2 LENG8 LIME1 LMO3 LOC730098 LRRC37A3 LRRC37B LRRC70 LRRC75B LRRK2 LRRN4CL LSMEM1 LSP1 LTBP2 LTBP3 LTBP4 LUC7L LUC7L3 LUM LY6G5B MAFK MAN2C1 MAP3K7CL MAP4K5 MAPK8IP3 MAX MDK MEF2B MEGF6 MEI1 METTL17 MFAP2 MFAP4 MFRP MGP MIB2 MICA MICALL2 MICU3 MITD1 MMP2 MMP23B MMRN2 MNS1 MORC4 MOV10 MPZL2 MRC2 MS4A14 MS4A7 MTF2 MUC20 MX2 MXD1 MXRA8 MYBL1 MYCT1 MYO15A MYO15B MYO9B N4BP2L1 NAALAD2 NACA NAPB NAT9 NCKIPSD NEGR1 NEIL1 NENF NFKBID NKTR NLRC5 NME3 NOX4 NPDC1 NPHP3 NPIPB11 NPIPB13 NPIPB3 NPIPB6 NPIPB9 NPRL2 NR1D1 NR4A1 NR4A2 NSUN6 NTM NUDT17 ODF2L OGFR OSBPL7 OSGEP OVGP1 OXER1 P2RX7 P3H1 P3H3 PABPN1 PAGR1 PAN2 PARP10 PARP12 PARP14 PARP2 PATL2 PAXBP1 PAXX PCDH9 PCDHA1 PCDHA10 PCDHA11 PCDHA12 PCDHA13 PCDHA2 PCDHA3 PCDHA4 PCDHA5 PCDHA6 PCDHA7 PCDHA8 PCDHA9 PCDHAC1 PCDHAC2 PCDHB10 PCDHB14 PCDHB16 PCDHB2 PCDHB4 PCDHB7 PCDHB9 PCNX2 PCOLCE PDCD1LG2 PDE1A PDE1C PDGFRL PDZD7 PER1 PFDN5 PHC1 PHF1 PHF11 PHLDA3 PI16 PIDD1 PIK3IP1 PJVK PLA2G4B PLAC9 PLCG1 PLEKHA1 PLEKHA8 PLGLB1 PLGLB2 PLK2 PLSCR4 PLXDC1 PLXNA3 PML PNISR PNN PODN POFUT2 POLM POMT1 POU2F1 POU6F1 PPOX PPP3CC PRDM5 PREX2 PRKD2 PRPF39 PRRX1 PRSS53 PSMB9 PTCHD4 PTGFR PTN PYHIN1 QTGAL QTRT1 RAB24 RAB3IL1 RADX RAPGEF3 RAPGEF5 RARRES2 RASA2 RASAL3 RASGRF2 RASGRP1 RASSF1 RBM33 RBM5 RBM6 RBPJ REC8 RFX3 RGS1 RGS11 RHBDF1 RHPN1 RICTOR RIMKLB RLF RNF112 RNF166 RNPC3 ROBO3 RPL10 RPL13 RPL18 RPL21 RPL34 RPL35 RPL35A RPS11 RPS15 RPS19 RPS6 SAFB2 SAP25 SAXO4 SCARF2 SCN2A SDCCAG8 SDR39U1 SERHL2 SETBP1 SETD5 SFI1 SFRP2 SFSWAP SH2D2A SHFL SHISA3 SIN3B SLC12A4 SLC15A3 SLC25A29 SLC26A6 SLC2A3 SLC38A6 SLC6A1 SLCO4A1 SLFN11 SMG9 SMPD3 SMPD4 SNRNP70 SNRPA1 SOX17 SP100 SP140 SP140L SPATA18 SPATA7 SPEF2 SPG7 SPRY1 SRGAP2 SRGAP2B SRGAP2C SRRM1 SRSF1 SRSF5 SSBP4 SSPN STARD10 STARD3 STC1 STEAP2 STRADA STX16 STX4 SUGP2 SUMO2 TAF1D TAMALIN TAS2R20 TBX19 TCF4 TCIM TCIRG1 TCP10L TENM1 TENT4A TGFB1 THBS3 THOC1 THUMPD2 TIAL1 TMC8 TMEM116 TMEM176A TMEM200B TMEM243 TMEM63A TNFAIP3 TNFRSF10B TNFRSF14 TNXB TOP3B TRAF1 TRAF5 TRAPPC2 TREX2 TRIM22 TRIM73 TRO TSHZ2 TSHZ3 TSNAXIP1 TTC14 TTLL3 TUBE1 TULP3 TVP23C TVP23C-CDRT4 TYK2 UBA7 UBAP1L UBC UBE2B UCKL1 USP36 VCAM1 VEGFC VGLL4 VWCE WDPCP WNT11 WSB1 XRCC3 YPEL3 ZAP70 ZC3H6 ZFP36L1 ZGLP1 ZMAT3 ZMYND10 ZNF160 ZNF224 ZNF251 ZNF266 ZNF276 ZNF445 ZNF483 ZNF511 ZNF519 ZNF540 ZNF571 ZNF621 ZNF676 ZNF680 ZNF692 ZNF76 ZNF789 ZNF83 ZNF841 ZNF91 ZRSR2

Column: ACEL-25-e70796-s002.csv--RNAAgeCalc_Down
Genes (759): AAGAB AAR2 AATF ABCF1 ABRAXAS2 ABT1 ACOT2 ACOX1 ACP2 ACSL3 ACTR2 ADO ADSL AFG3L2 AGGF1 AGPS AHCYL1 AIFM1 AIFM2 AIMP1 AKAP1 AKIRIN1 ALAS1 ALDH6A1 ALG1 ALG11 ALG3 ANAPC13 ANKUB1 AP3B1 AP3M1 AP5B1 AP5M1 APEH APEX1 APEX2 API5 AQR ARCN1 ARF3 ARHGAP35 ARPIN-AP3S2 ASB8 ASF1A ASH2L ASTE1 ATG3 ATMIN ATP2A2 ATP2C1 ATP5F1A ATP5F1B ATP5F1C ATP5PB ATP5PF ATP6V0E1 ATP6V1D ATP9A ATPAF1 ATXN1L ATXN7L3B BABAM2 BAG5 BCDIN3D BECN1 BEND3 BLOC1S3 BLTP2 BRCC3 BYSL BZW2 C12orf43 C14orf119 C1GALT1C1 C22orf23 C5orf22 C6orf47 C6orf62 C6orf89 C7orf25 CANT1 CBLL1 CCDC43 CCDC71 CCNE1 CCNJ CCNY CCT2 CCT5 CDC123 CDC23 CDH13 CEBPZ CENPN CHAMP1 CHCHD1 CHCHD7 CHD4 CHD8 CHP1 CHTF8 CHUK CHURC1 CIAO1 CIAPIN1 CIMIP2A CLCN3 CLP1 CLPTM1 CLPTM1L CLPX CLTC CNIH4 CNOT1 CNOT11 CNPPD1 COA7 COIL COMMD5 COP1 COPB1 COPB2 COPG1 COPG2 COPS3 COPS4 COX10 COX5A CPSF2 CPSF3 CPT2 CRNKL1 CSE1L CSNK2A1 CSNK2A3 CSTF1 CSTF2T CTNNB1 CTR9 CUL2 CUL3 CYB561D1 CYCS DAG1 DARS2 DBR1 DCAF11 DCAF7 DCLRE1A DCTN5 DCUN1D5 DDB1 DDX1 DDX28 DDX52 DHDDS DHRS7B DHTKD1 DHX32 DHX33 DHX8 DLAT DLD DNAAF2 DNAJC14 DNAJC30 DOLK DPH2 DPH3 DRG1 DSG2 DSTYK E2F6 EBNA1BP2 EDC3 EEF2KMT EHD4 EID2 EIF1AD EIF2A EIF2S1 EIF4E2 EIF4H EIF5 ELAC1 ELOA ELP3 EMC1 EMC3 EMC6 ENC1 EPB41L4B EPRS1 ERAL1 ERC1 ERLIN2 EXO5 EXOC8 EXOSC4 FABP3 FADD FAF2 FAHD1 FAM168B FAM32A FARSA FASTKD2 FASTKD3 FASTKD5 FBXL18 FBXO38 FBXO45 FCF1 FECH FEM1A FEN1 FH FITM2 FKBPL FTSJ3 FZD5 G3BP2 GART GATB GCC1 GCDH GCOM1 GDE1 GDI2 GEMIN6 GEMIN7 GET3 GFM1 GHITM GLRX3 GLYR1 GMPR2 GNE GNPNAT1 GOSR1 GPATCH3 GPATCH4 GPHN GPN1 GPN2 GRSF1 GRWD1 GSK3B GSPT1 GSPT2 GSR GTF2E1 GTF3C4 GTF3C6 H1-0 HACD2 HADH HADHB HARBI1 HAT1 HCCS HDAC2 HENMT1 HIF1AN HK1 HMGCR HMGN4 HMOX2 HNRNPUL2 HOMEZ HPS6 HSPA4 HYLS1 IARS2 ICMT IDI2 IFT70A ILF2 IMMT INKA2 INTS5 IPO4 JAGN1 JAK1 JMJD4 JPT2 KBTBD4 KBTBD6 KCNRG KCTD2 KCTD20 KDM3B KIAA2013 KIF1C KIFBP KLHDC10 KLHL11 KLHL18 KNSTRN KPNA2 KPNA4 KTI12 LANCL2 LARP1 LBHD1 LCLAT1 LCMT2 LLPH LMNB1 LRRC47 LRRC8D LUZP1 LYSET MACIR MACROH2A2 MAD2L1BP MAIP1 MAK16 MANSC1 MAP10 MAPK1 MARS2 MCAT MCM3 MCTS1 MDH1 MDH2 ME2 MEAK7 MED1 MED18 MED19 MED20 METAP2 METTL13 METTL2A METTL2B MFAP1 MFAP3 MIA3 MIEF1 MIPEP MLEC MLYCD MMAA MMADHC MMGT1 MMUT MOB4 MOCS3 MON1B MPHOSPH10 MRM2 MRM3 MRPL13 MRPL15 MRPL3 MRPL35 MRPL36 MRPL44 MRPL45 MRPL46 MRPS10 MRPS11 MRPS12 MRPS16 MRPS17 MRPS18B MRPS18C MRPS2 MRPS22 MRPS23 MRPS33 MRPS35 MSANTD4 MSL3B MSMP MSRB1 MTCH2 MTF1 MTIF2 MTNAP1 MTOR MTRES1 MTRR MUL1 MYORG NAA20 NACC1 NANP NARS1 NCKAP1 NCOA4 NCSTN NDC1 NDUFAB1 NDUFAF1 NDUFB5 NDUFB6 NDUFC2 NDUFS1 NEFH NFU1 NHLRC1 NIF3L1 NIP7 NIPA2 NKAPL NLN NLRX1 NME6 NMNAT1 NOA1 NOL11 NOMO1 NOMO3 NOP14 NOP9 NOPCHAP1 NRBF2 NRIP1 NSF NSUN4 NUDT19 NUP37 NUP62 NUP88 NUP93 ODC1 OGDH OPA3 ORMDL2 OSBP OSBPL11 PAICS PAIP2 PAK1IP1 PARP1 PARS2 PBDC1 PDCD2 PDCD6 PDE12 PDHB PDHX PEX11A PEX11B PGAM1 PGAM4 PGBD4 PGRMC2 PHAX PHB1 PHF23 PIGM PIGS PIK3R4 PIP4K2C PLAA PLAGL2 PLEKHB2 PLPP6 PLRG1 PNO1 POLE3 POLR1A POLR1B POLR1F POLR2D POLR3B POP1 POP4 PPCS PPIL1 PPM1G PPP1CA PPP1R3D PPP1R8 PPP6C PRDM4 PREP PRKAG1 PRKAR2A PRMT5 PRMT6 PRORP PRPF19 PRPF6 PSEN1 PSKH1 PSMA1 PSMA2 PSMA4 PSMA5 PSMB2 PSMB5 PSMB6 PSMC2 PSMD1 PSMD12 PSMD14 PSMD7 PSMD8 PSME3 PTRH2 PUF60 QNG1 QRSL1 RAB7A RABL3 RALGAPB RAMAC RAN RANBP6 RBBP4 RBM12 RBM15B REST RETREG2 RETSAT RFT1 RGP1 RIC8A RIOK2 RIOX1 RIPK1 RMP24 RNF121 RNF123 RNF139 RNF20 RNF26 RNF6 RNLS RPA1 RPL7L1 RPP25L RPUSD2 RRAGA RRM1 RRP15 RRS1 RTCB RTL10 RTL6 RTN3 RUNDC1 RUVBL1 SACM1L SCAMP3 SCO1 SDAD1 SEC23B SENP3 SEPHS2 SF3B4 SFT2D3 SHOC2 SLC25A20 SLC25A23 SLC25A44 SLC27A4 SLC30A6 SLC31A1 SLC35A2 SLC35A4 SLC35C1 SLC35E1 SLC39A9 SLC4A1AP SLC61A1 SMARCA5 SMC3 SMCR8 SMG8 SMU1 SNAP29 SND1 SNIP1 SNRPB2 SNX2 SNX4 SOCS6 SOCS7 SPATA2 SPATA21 SPRING1 SPRTN SPTY2D1 SRP72 SRPRB SRR SRRD STARD7 STEEP1 STOML2 STRAP STRBP SUPT16H SYNCRIP TACO1 TATDN1 TATDN3 TAX1BP1 TBCC TES TEX261 TFAM TFB2M TFCP2 TFIP11 TGFBRAP1 THAP11 THUMPD3 TIGD6 TIMCC TIMM17A TIMM23 TIPRL TIRAP TM2D2 TM9SF1 TM9SF2 TMCO1 TMEM102 TMEM127 TMEM164 TMEM177 TMEM184C TMEM185B TMEM186 TMEM192 TMEM209 TMEM53 TMX2 TNPO3 TOE1 TOMM70 TOR1A TOR1B TP53RK TPMT TRAPPC4 TRIM4 TRIP12 TRMT10C TRMT5 TRMT6 TRUB2 TSFM TSN TSPYL1 TSPYL5 TSR1 TST TTC1 TTI1 TTI2 TTLL12 TUBA1C TUBB1 TUBB4B TUFM TWNK TXNDC9 TYW2 UBE2L3 UBE3C UBLCP1 UBQLN2 UMPS UNC119B UQCC4 UQCRFS1 URB2 USP10 USP19 USP38 USP5 USP9X UTP11 UTP14A UTP14C UTP15 UTP23 UTP25 UTP3 VAC14 VANGL1 VAPB VCP VCPIP1 VIRMA VKORC1L1 VMA12 VPS18 VPS25 VPS26C VPS33A VPS35 VPS4B VTA1 WAPL WASHC5 WDR12 WDR3 WDR46 WDR82 WSB2 XRCC5 XRCC6 XRN2 YIPF5 YKT6 YTHDF2 YTHDF3 YWHAB YWHAG ZBED1 ZBTB24 ZBTB3 ZBTB39 ZBTB42 ZBTB6 ZBTB9 ZC3H13 ZC3H4 ZC3HC1 ZCCHC3 ZDHHC5 ZFP3 ZIK1 ZMAT2 ZNF134 ZNF200 ZNF213 ZNF239 ZNF268 ZNF281 ZNF408 ZNF41 ZNF490 ZNF518B ZNF549 ZNF551 ZNF587B ZNF622 ZNF629 ZNF669 ZNF689 ZNF696 ZNF697 ZNF747 ZNF778 ZNF830 ZNHIT2 ZSCAN29 ZSWIM1 ZW10

Column: ACEL-25-e70796-s002.csv--Invivo
Genes (461): AAGAB AARS1 AASDH ABCA6 ABCA9 ABCB8 ABCC10 ABHD5 ACAT2 ACTC1 ACTN1 ACTN4 ADAM19 ADAMTS3 ADD3 ADGRE5 ADGRG6 ADM2 AGFG1 AGRN AJM1 AKAP19 ALDH3A2 AMZ1 ANGPTL1 ANTXR2 AOX1 APCDD1 APOL3 ARHGAP23 ARHGEF1 ARHGEF17 ARHGEF2 ARHGEF3 ARL14EP ASNS ASNSD1 ASPA ASPHD1 ATL2 ATP13A1 ATP23 ATP8B4 AUH BACE2 BCAR1 BCAS1 BCL11A BCL9L BDH2 BMP4 C17orf107 C1orf21 C2CD2L C6orf120 C6orf136 C8orf34 C9orf72 CACNB4 CAMK2N1 CAND2 CARD6 CARS1 CATSPERT CBX2 CCDC149 CCDC170 CCDC9 CCN5 CD47 CD72 CDC50B CDH15 CDH24 CELF2 CELSR2 CEP19 CEP41 CEP72 CFAP57 CFAP69 CFI CH25H CHAC1 CIMAP3 CIRBP CLEC14A CLEC2B CLIC2 CLPB CLTCL1 CNNM3 CNTN3 COL12A1 COL1A1 COL1A2 COL4A1 COL4A2 COL5A1 COL6A1 COL6A3 CORO7 COX15 COX19 CPSF1 CPXM2 CRABP2 CREB3L1 CREBL2 CRIP1 CRIP2 CRYZ CSPG4 CSRP1 CTF1 CUL7 CYP2U1 CYP39A1 CYP51A1 DCN DDIT4 DENND10 DLX1 DMWD DNAH7 DNAJA1 DNAJC25 DOK5 DRP2 DSEL DTX2 E2F1 EFCAB7 EGFL6 EGR1 EHBP1L1 EIF4E3 ELL ENOX1 ENPP4 EPHA3 ERICH5 ETV5 EVI2B EZR F2R F8 FABP3 FADS1 FAM120AOS FAM216A FANCE FBXL6 FBXW7 FGF7 FHL1 FIG4 FLNA FMO4 FN1 FNDC1 FOS FOXC2 FRAS1 FST FUT8 GAB3 GALNT1 GGN GPT2 GRIN3B GSKIP GTPBP2 GXYLT2 GYPE H2BC21 HACD4 HELZ2 HERC6 HMGCR HMGCS1 HOXD11 HOXD13 HRCT1 HSD17B7 HSPA2 HSPG2 ICAM5 IDH1 IDI1 IFI16 IFI44L IFT25 IFT52 IFT57 IL1R1 IL20RA IL6ST INSIG1 INTS12 IQSEC2 IRF6 ISL2 ITGA3 ITPRIPL1 JPH2 KALRN KAT7 KCNB1 KCND3 KCNJ15 KCNS3 KDM4A KIF26B KIFC1 KIRREL3 KNDC1 KRT18 KRT19 KRT8 KYAT3 LACC1 LAMA5 LHX9 LIG1 LIG3 LIME1 LIN37 LIPC LITAF LNP1 LOX LOXL2 LRCH4 LRMDA LRRC15 LRRC58 LTBP3 LXN LZTS1 MAGED1 MANSC1 MAP3K14 MAP3K5 MAP3K8 MAPK12 MARS1 MBP MCC MED21 METTL24 MEX3A MFF MGST1 MILR1 MIS12 MOCS2 MOGS MRM1 MRTFA MSMO1 MSN MT2A MTG1 MTUS2 MXI1 MYBL2 MYH9 MYOZ2 N4BP2L1 NCKAP5L NES NETO2 NFKBIZ NIPAL2 NIPSNAP3B NIT2 NME7 NOL11 NOMO3 NRCAM NRP1 NUDT16 NUP93 NXPH4 OBI1 OBSCN OCIAD2 OLFML1 OSBPL1A OSBPL5 OSBPL7 P4HA2 PARD3B PAX3 PCDHGA2 PCDHGA5 PCDHGA7 PCDHGB4 PCK2 PCSK9 PDE11A PDE1A PDLIM7 PEAR1 PFKFB2 PFKFB4 PGRMC1 PICK1 PIEZO1 PIGX PKD1 PLAT PLCL2 PLD1 PLEC PLEKHG3 PLEKHH3 PLEKHN1 PLPP7 PLXNA1 PLXNA2 PPP1R13L PRAG1 PROS1 PRTFDC1 PSG1 PSRC1 PTGER3 PTPN23 PTPRF PTPRN2 QTMAN RAB6B RAD23B RADIL RASSF1 RBMXL1 RBPJ RECQL5 REEP6 RETREG1 RGL3 RGS12 RHCE RHOQ RIDA RIN1 RMDN2 RNF152 RRAGD RUBCNL RYR3 S1PR1 SACK1H SAP30L SC5D SCARF1 SCARF2 SCML1 SCUBE2 SCUBE3 SDCBP SEL1L3 SELENOP SEMA6C SESTD1 SFXN2 SH3RF2 SHLD2 SHROOM1 SHROOM4 SLC12A9 SLC16A5 SLC17A9 SLC39A10 SLC39A8 SLC41A2 SLC66A3 SLC6A9 SLC7A1 SLC7A5 SLC8A1 SLC9A9 SNX2 SNX9 SOCS3 SOX12 SPATA18 SPATA6 SPRED3 SQLE SRGAP3 SSC5D ST3GAL5 STARD4 STARD8 STAT1 STAT4 STEAP1 SYNPO SYVN1 TAF4B TAFA2 TEAD3 TENM2 TENT5B TGFB1I1 TGFBR1 TGFBR3 TGFBR3L TGOLN2 THBS1 TIMELESS TK1 TLN1 TLN2 TLR4 TMEM120B TMEM144 TMEM97 TNRC18 TNS3 TOM1L2 TONSL TOR4A TOX2 TPK1 TRHDE TRIM14 TRIM46 TRIM69 TRPM4 TSPAN13 TSPAN18 TTC9 TUT1 TXNDC16 UBA3 UBXN2A UGCG ULBP1 ULBP2 USP51 UTS2B VAMP4 VARS1 VAT1L VCL WARS1 WDR6 WDR89 WNK4 ZFP91 ZIC4 ZNF256 ZNF415 ZNF521 ZNF620 ZNF670 ZSWIM4
